Paper: PMC3427729
Gene lists read by software from the paper's tables and supplementary files (Rummagene). Names were converted to human gene symbols, whatever the organism studied; row order is not kept.

Column: nihms362237.nxml--Unnamed_2; nihms362237.nxml--Gene
Caption: and another in strong LD with rs7852872 (ASTN2) both had p-values< 0.05 in ENIGMA (**Table 2**)  Replication results in ENIGMADPP4ASTN2(r2=1.0)MSRB3(r2=0.30)WIF1(r2=0.96)HRK
Genes (5): ASTN2, MSRB3, WIF1, DPP4, HRK
